Paper: PMC4836962
Gene lists read by software from the paper's tables and supplementary files (Rummagene). Names were converted to human gene symbols, whatever the organism studied; row order is not kept.

Column: NIHMS755853-supplement-2.xlsx-Supplementary_Table_1-No_stimulation
Caption: (102 genes) were recapitulated by silencing of POLA1 in control fibroblasts (Fig. 3a, and **Supplementary Table 1**)
Genes (242): CD82, BID, NFKBIE, SLC39A8, ID1, WTAP, RTP4, IFIT1, IL6, SUN1, IFIH1, SCIN, ADCY4, CARD14, SAMHD1, ELFN1, CH25H, ZBTB32, SAMD9L, LY6E, DHX58, GFPT2, ICAM4, ATF3, TJP2, NFE2L3, EDN1, RELB, ARSG, TM4SF1, H2AC18, RXFP1, TMEM217, LIN7A, IL1B, PTCHD4, IL23A, H3C4, SNED1, IFIT2, DDX60L, SLC18B1, MMP3, ETV3, MDK, SPRY1, IFI16, TRAF1, IGF2BP3, PGAM2, TNFSF10, NFKBIA, COXFA4L3, CD83, CTSS, ZC3H12A, ART3, H2AC19, IFI30, ICAM1, PSMB9, RIPOR3, MFSD2A, CXCL11, IL32, SERPINB2, NTNG2, CPA2, TLR3, HECW2, HLA-A, SLC15A3, SLFN5, CXCL2, CFH, PLSCR1, BMP2, TNFAIP6, NR4A3, DUSP6, IFI44, OAS2, IFIT3, PDE4DIP, NEURL3, C2, XDH, WNT16, HERC6, CYP27B1, FBXO39, GSTM1, RIGI, LARGE1, PARP14, MX1, NINJ1, IFNL2, H3C13, AMPD3, OASL, SLC8A2, CXCL8, CCL3, ATF5, SOCS3, NFKB2, EREG, GNG11, ENO3, LAP3, EHD4, GMPR, HLA-F, EID1, IER2, CXCL6, IRF7, LRATD1, APOL3, HELZ2, SLCO4A1, VPS37B, IL6ST, ETV7, GBP5, BIRC3, HLA-C, B2M, PLAAT4, SIK1, H2AC20, PARP12, HLA-G, CHST11, SPTBN5, PLPP7, PTGES, HERC5, FNDC4, NYAP1, IFNA13, BATF2, ADGRD1, ICOSLG, FCGR1A, SMTNL1, TNFAIP8, SAMD9, ISG15, SLC39A14, EIF2AK2, OAS3, OSR1, TAP2, DTX3L, SLIT2, BATF3, GNAL, PSME2, TMEM171, SMOX, NFKBIZ, GNRH2, PGF, HLA-B, ADAMTS4, H4C8, MRPS24, HOXA11, FAM43A, ZNFX1, NAMPT, ADORA2A, ZNF462, NEDD1, CXCL3, POLA1, CBR3, MX2, PELI1, PTGS2, CCL5, EPSTI1, GBP1, GBP3, PLAU, LIF, LACC1, SOX4, TRIM22, CXCL10, IFITM1, RHBDF2, PATL2, BTN3A3, NKX3-1, CCL20, IFNA21, DDX60, CXCL1, IFI44L, BDKRB1, APOL2, TNFAIP3, H2AC8, STARD13, ANGPTL6, PLK2, CD70, RRAD, HAS1, IER3, GPR39, PLA2G10, PRRG4, BTN3A2, IL15RA, IFI35, MSC, GPD2, CKS2, PDPN, HSD11B1, TINAGL1, GCA, IDO1, OAS1, TRIM21, MMP1, LGALS9, RSAD2, NFKB1, IFI6, TFPI2, MYOC, USP18, CCDC69, PPM1K, CCR7, CARD16, TAP1

Column: nihms755853.nxml--Ingenuity_Canonical_Pathways
Caption: Bioinformatic analysis of the gene alterations noted in Fig. 3b using Ingenuity Pathway Analysis, focusing on shared canonical pathways and upstream regulatorsInterferon SignalingRole of Pattern Recognition Receptors in Recognition of Bacteria and VirusesUpstream RegulatorIRF7IRF1IRF3STAT1TRIM24STAT2NKX2-3CNOT7IRF5IRF9NLRC5BRCA1RELA
Genes (13): TRIM24, IRF1, IRF3, STAT1, STAT2, CNOT7, NLRC5, NKX2-3, BRCA1, IRF5, IRF7, RELA, IRF9
